Paper: PMC8850728
Gene lists read by software from the paper's tables and supplementary files (Rummagene). Names were converted to human gene symbols, whatever the organism studied; row order is not kept.

Column: main.nxml--Code
Caption: **Table 2**  Differences between three units in nurses’ satisfaction with their unit layout (excluding the charge nurses)Nurses satisfaction with ICU design attributesC3C4C5C6C7C8C9C10B2B3B4B5B6B7B8B9B10B11B12B13StepsDistance
Genes (13): NDUFA2 C6 PLEKHM1 C5 C7 CD80 C12orf57 C3 C2 C9 C4A NDUFA5 ENPP3

Column: main.nxml--Unnamed_0
Genes (12): PLEKHM1 C9 C12orf57 C5 NDUFA5 CD80 C4A C3 C6 ENPP3 NDUFA2 C7
